Paper: PMC6824562 (part 2 of 2)
Gene lists read by software from the paper's tables and supplementary files (Rummagene). Names were converted to human gene symbols, whatever the organism studied; row order is not kept.

Column: pone.0224148.s008.xlsx-CR_or_CS_only-GeneNames
Genes (144): STX7, EPB41L2, NPLOC4, RIDA, PFDN6, HMGN1, CYFIP1, PTPMT1, CAPG, ME2, RELA, CDC73, DHX36, SLC2A1, NIT2, CD2AP, ZW10, PLOD1, SF3B4, RANBP3, L2HGDH, SLC35B2, XPNPEP1, ITPA, PPP4C, BYSL, ARF6, RAB6B, IK, ESYT2, BAZ1A, UBR4, CTNNBL1, NDRG1, AP2A2, MCMBP, ATP6V0D1, EGFR, ARGLU1, WFS1, CRABP2, RBM28, STX4, ADI1, FIS1, HLA-C, TXNRD2, LPCAT1, NAE1, ACTG1, CPD, HECTD1, ACO1, TUBB4A, TPD52, GLG1, CBR3, BRI3BP, UTP20, HTATSF1, CALM1, STAT3, NRDC, RFC2, ACSL4, GATAD2B, GAPVD1, PLOD3, EIF2AK2, MAK16, ROCK2, CAVIN1, IPO8, STRN3, SLC30A7, NCSTN, ZNF207, PDE12, NOL11, SLC7A5, QKI, NMT1, CKS2, PCYOX1, ELP1, AGPS, NDUFA10, COPS3, RRM2, GCLC, TBL3, INTS3, SPCS3, TEX10, SYF2, UAP1, GTF2F1, UCHL3, CLASP1, CRKL, EPHA2, CRK, AP1S1, PAIP1, PHF5A, RDH13, MVP, COX20, ABCD3, RPRD1A, MGST3, MFN1, DDX56, PMPCA, CRNKL1, TUBB8, PLOD2, EMC4, PAFAH1B1, PPP1R10, COPG2, UTP4, DDX47, HLA-A, UFL1, HACD3, MRPL13, RECQL, NELFB, ZFR, HK2, RPS4Y1, UFD1, PON2, CSTF3, LSS, USP10, PDCD4, CTSB, CDV3, MFF, NQO2, RTF1, PIK3R4

Column: pone.0224148.s007.xlsx-identified-GeneNames
Caption: of which 563 were kept for expression analysis considering the strong filters we defined (**S2 Table**)  Phosphosites identified and quantified in the MS experiment.Set of phosphosites identified in the MS experiment, and subset of filtered phosphosites associated with at least 2 valid quantification values in all four cell lines, which were kept for expression analyses.(XLSX)  Click here for additional data file
Genes (1469): CERS2, ZNF830, DDX47, BNIP2, LIMD1, SF3B1, SAFB2, SRRM1, CLK1, HNRNPU, IQGAP2, PEAK1, IRF2BPL, LMO7, CAMK2G, PUS1, SH3BP5L, IFNAR1, MAP4K4, EIF4ENIF1, UBTF, HSPH1, PDCL, SAFB, BYSL, CWC22, NFATC3, RPS6KA3, TMF1, TRAM1, TPX2, LARP4B, DR1, UTP20, TERF2, MORF4L2, ANKS1A, SLIRP, TEX264, DNAJC17, KIF1C, TRA2B, AHSA1, INTS3, CDAN1, MTX3, GRAMD2B, RBM5, NOL8, VPS4B, PPFIBP1, SLC12A4, TNK1, PRKRA, GBF1, NCAPG, LARP7, CCDC9, EIF3A, CD276, SH3GL1, LIMCH1, YY1, WFS1, SH2D4A, SLC35F2, CDC42BPA, R3HDM2, ESCO2, TTC33, CAAP1, ILF3, NEK4, EXOSC9, RBBP6, EGFR, ITPR3, SLC35H1, REPS1, TRMT10A, EIF5B, SNX24, CHD1L, HMGN3, LARP1B, CDC42BPG, RAD9A, DOCK7, ACTL6A, TMEM63B, ERCC6L, LRRC63, HSPA4, CXorf38, NEDD4L, STRIP1, CDC42EP1, HDAC2, SON, XPR1, KMT2D, TP53I11, SKIC2, RFC1, LYN, SCYL2, FMNL1, OSTM1, WDR43, MIDEAS, CBX5, RBMX2, BDP1, VPS51, GRIK2, DMXL2, MDC1, CBX3, CCDC6, HTATSF1, RRP15, KDM5C, WAPL, STRN4, FBXO4, BIN1, PAK1, PXK, KDM3B, TOP2A, STK10, CTU2, UHRF2, NUFIP2, PTDSS2, PIEZO1, GDAP1, DSTN, MXRA7, ZNF185, DNPEP, UTP3, EPB41L2, SLC20A1, NDRG3, PRPF3, EEF2, CHAF1B, TMX1, ATP6V0A2, IFT43, C1orf52, GAPVD1, ARFGEF1, FRMD6, SLC16A1, SLC35B2, PSEN1, TOX4, MLLT1, NBEA, COBLL1, KAT7, KIF20A, ABLIM1, CEP170, SH3KBP1, UTP14A, AKAP8, FLNB, DNM1, NAP1L1, ATF2, SMC4, PPP2R5D, MPHOSPH8, CNNM4, FOXK1, BRAP, GIGYF1, RNF13, ABCC4, CDK16, PKN1, IGF2R, OSBPL3, PCYT1A, MGMT, C12orf43, PGM2, RRP36, USO1, MKI67, CHAF1A, SMARCC1, TOP1, PPP3CB, SLTM, TAOK1, SUPT7L, SORBS3, YTHDC1, SP100, GTPBP4, VDAC2, FLNC, KIAA1143, EIF3J, TAF15, SKA3, NUCB1, TP53, HDLBP, PCNT, USP47, SNX1, METTL22, PKM, STT3B, SKP1, ESYT2, BCKDHA, PRKCQ, PBXIP1, DENR, UCK2, PRKCA, EIF4EBP1, EML4, LAS1L, HSPA5, EAF1, BCL2L13, FLII, PLEC, RBM39, ERBIN, SRSF6, WIPI2, HDAC4, CIT, ACD, HIGD1A, KDM5A, PNN, TMSB4X, MYO9B, FTH1, H1-2, HMGCS1, RSF1, EIF2S2, PI4KB, SCAF1, PLIN3, F11R, ARHGAP1, RPP30, KCNMA1, HSF1, LSM12, TNIK, GTF2F2, OTUD4, PRRC2C, NASP, CASC3, LBR, EPPK1, TANC2, NDRG2, AFDN, PDLIM4, LIN54, NAA10, EEPD1, SNTB2, MED14, RGS3, AAK1, SACK1F, PFDN4, ATG9A, APEH, CLASP2, PRP4K, STK11, PDZD8, PDCD4, JUN, IRF2BP2, TMPO, NFATC2IP, PHACTR4, PARG, NUDC, VAPB, CCT2, STXBP5, SRSF11, RRP8, SNIP1, KIF1A, TFAP4, PSMD2, TCF3, AMPD2, PPIG, NCBP3, GFPT2, PLEKHF1, RBM17, VDAC3, GPSM1, ARHGAP21, PICALM, PTBP3, RNF139, SEC62, ACAP2, AHNAK, EEF1B2, VIM, PIMREG, NIBAN1, SENP6, ZCCHC17, AKT1S1, NUP35, SLC9A1, PRKAR1B, RANBP1, LIG3, NME1, THUMPD1, ARID4A, PTBP1, PJA2, SPEG, NOP58, AHNAK2, GIGYF2, CDKN1B, ZC3H14, TCEAL4, ANKZF1, FAM76B, PAK1IP1, KPNA3, SURF2, EPRS1, CANX, ITSN1, TRRAP, BSG, PAK2, ARHGEF7, CTNND1, PRKAR2A, LARP4, RANBP3, DMAP1, MYOF, SACK1H, MYO18A, SAMD4A, ERBB2, SSR3, ATP6V1H, TRUB1, NMD3, TANC1, TEX2, TBC1D25, RBM25, CLNS1A, TRIP12, USP42, ICE1, HDAC1, SRPK2, DIDO1, SIPA1, HMGA2, GGNBP2, ZC3HAV1, TBC1D5, BRD1, ASAP1, SGTA, GPATCH8, DLGAP4, CDK7, AKAP12, APIP, TK1, CEP250, ZYX, SCAF8, SHMT1, FAM171A2, RAVER1, SVIL, PRDX6, UFD1, AP2B1, ATP13A1, HNRNPA2B1, CRK, NPDC1, RPS6KA1, UPF3B, ATP11C, AGFG1, SMC3, ACIN1, C1orf35, TLE3, RBM33, CNN3, FAM117A, SLK, SRSF3, MCM6, TTC4, HNRNPD, SLC29A2, RAD23A, TAOK3, WDR3, DDX46, RPRD2, CLGN, ZNF316, MEF2D, PKN2, NEMF, PHF6, ARMC10, EIF5, VAMP3, SEC22B, PHF8, NDRG1, CTTN, PVR, LMOD1, FREM1, RBM7, SMARCA4, SART1, POLR1F, EIF3B, SIRT6, ZNF782, CTR9, MYO1C, CSTF3, RRM2, TRIP10, KTN1, TUBA1C, WDR26, FXR1, CCNK, AFAP1, SLU7, NFXL1, RNF20, TBC1D4, LENG1, ARHGAP29, PAG1, NRXN1, PRPF40A, RELCH, CGREF1, SEC61B, PURB, SCAMP3, TP53BP2, PSMF1, MTDH, PABIR1, ARPC1B, TOPORS, CCNL2, MYEF2, MYBBP1A, DNAJB6, DDX23, UNG, COPB2, PPP1R12A, GOSR1, ENSA, DUS3L, LRRC47, NMT1, BPTF, USP14, ANKS3, PA2G4, RPRD1A, PSMA5, MTOR, PHF12, RABL6, FXR2, ANKIB1, NSFL1C, NUMA1, ARHGAP12, FAM91A1, ARHGEF2, GAB1, TACC2, FCHO2, NOP56, SRSF9, OCIAD1, CHCHD3, HNRNPA1, SLC12A7, PLCB3, THRAP3, GOLGA4, MED24, NIBAN2, CLN6, FTSJ3, LPIN1, NAP1L4, ACKR3, GPS1, ABCC1, BASP1, SUMO1, EHBP1, CFL2, ARHGAP39, SRSF1, ATG4B, MAP7D1, CKAP5, FAM53C, BAZ2A, SF3A1, SSX2IP, MTMR3, PRKAB1, STK11IP, PTMA, ATXN2L, NUP50, SAR1A, TFIP11, UBR5, PHIP, ATP2A2, EVA1B, PHLDB2, CTNNA1, SF1, ATP5F1B, SDE2, TJP2, NOC2L, PCIF1, GORASP2, NUP98, TMEM179B, ARHGEF26, ASMTL, TPD52L1, PPP1R10, VIRMA, TIMELESS, EIF4G3, DDX51, NES, ITPRID2, FLNA, CDC42EP4, SPTBN2, ZZZ3, LMNA, NECTIN2, YBX3, DYDC1, S100A11, OGFR, U2SURP, ATXN1L, TPI1, CEP170B, SIPA1L3, SFN, SPINDOC, RAD23B, C9orf78, RAB11FIP1, NOLC1, ZNF579, KRR1, AGTPBP1, PAWR, BOP1, PAICS, ABLIM3, ADNP, RBM26, ADD1, PRPF38A, BBX, TP53RK, PTDSS1, PRKAR2B, TFPT, STARD3NL, DNMT1, HUWE1, PATJ, KIF21A, GATAD2A, TMBIM1, SEMA4B, MST1R, TIAM1, MET, DAPK2, NAA15, FOXJ3, ADD2, PRKD1, SASH1, CDK13, ZNF652, TXLNG, FUBP3, RMDN3, SRC, ESYT1, DPM1, HECTD1, SET, ZFC3H1, EIF2B5, G3BP2, ERICH1, PEBP1, CAMK2D, TRPM7, MORC2, EPB41L1, RBM34, STIM1, BCKDK, RFLNB, RPLP2, SP110, MOCOS, PRRC2B, WDR33, LRRFIP2, USP39, TJAP1, EPS15, PRKCD, APBA2, LEMD3, PPP4R3A, FOSL2, TPMT, ARHGAP32, FOXK2, WRAP53, HNRNPUL1, ARHGEF6, RNPEP, BAG6, ARGLU1, C1orf116, SLC19A1, HAUS6, ACSS2, CHTF18, ASIC1, RETREG3, SLC66A2, USP8, TOP2B, NOSIP, EEF1AKMT1, WRNIP1, LYSMD2, CCNY, OSBPL1A, NUCKS1, WDR77, SIPA1L1, FGD6, LMNB2, CEP131, NSD2, RANBP2, XPO4, LRRC7, TMOD3, NCBP1, RFX5, AKAP9, GOLGA3, SHROOM2, KHSRP, RPS14, XRCC4, DHCR7, SCFD1, ZC3HC1, MAP4, ZCRB1, APC, ADAM17, PNKP, HSPA8, ZBTB7A, ZC3H15, MICAL3, PWP1, UTP18, HECW1, MYCBP2, TNRC6B, TJP1, RACGAP1, PRKAR1A, FHOD1, MCM2, SETD1A, MAPK1, SYTL2, H1-5, PTPN2, PAGR1, CHD4, MTMR2, OSTF1, PPP4R3B, ZNF106, AHCTF1, FNBP1L, NCK1, WASHC2C, YBX1, DENND4C, RAF1, PTMS, MAP2, UBE2E2, RTN3, PRUNE2, PUM2, IRS2, RPS28, HELLS, GTF3C3, RASAL2, DHX16, PEA15, EPHA2, PCBP2, ZNF382, GPRC5A, PIK3C2A, LRP12, CAD, BNIP3, SEC31A, KDM4A, ZC3H18, SFSWAP, RAB6A, SYNJ1, PLD1, CMTM4, ZHX3, CARHSP1, AP3B1, HSP90AA1, TSC2, SART3, DAG1, SGO1, SYNPO, RIOK1, CCS, CAPZA2, DBNL, FOXA1, SUPT16H, NCOA2, EPS8L2, ZNF654, HNRNPM, TOE1, DEK, DSG2, RRP1B, XRN2, IRF2BP1, ARPP19, CARS1, RRP12, RTKN, DSP, SLC4A7, AIFM1, HDGFL2, TRAF2, NR3C1, BRD3, MEPCE, RTN4, SNRNP70, ZMYM4, GPRC5C, SPRED1, AKAP11, PRR12, SUB1, KHDRBS1, KIF4A, USP10, RSBN1L, MAPT, PEX19, PWWP2A, NKTR, PGRMC1, CBX8, ZBTB10, EIF3G, CAST, ARFGEF2, FUNDC2, SCRIB, RCC1, ANP32B, FNTA, PI4K2A, TNS3, TMEM238, RBMX, PODXL2, CASP7, ITGB4, CIRSR, SSB, CTDP1, TOMM22, RNF213, NFIC, TPD52L2, POLD3, SSH1, LIN9, CIC, AP1S1, RELB, KRI1, NELFB, SEC16A, PCGF6, UBR4, BRD9, GTF2I, TMEM237, PPP6R3, JPT1, FIP1L1, NKAP, NSUN2, MYO3A, LEO1, RAPGEF6, HACD3, OXR1, PTPN12, BIRC6, SETX, LIG1, C17orf75, TXLNA, LRBA, RECQL5, CDK9, ZC3H13, RALY, ZFYVE19, RAD18, PAFAH1B2, HIRIP3, ZNF609, EFS, AKAP13, GABBR2, GPATCH4, EZH2, ARHGAP35, NUP88, STX18, PLCD3, NUF2, XRCC1, DLGAP5, SLC4A1AP, FKBP5, TRIM16, SLC7A11, TMEM184B, ATAD2, SGTB, PHLDB1, PFKFB2, SCAP, SETD5, ADSL, ARHGEF11, CDK12, PDE2A, RSL1D1, MECP2, TBC1D10B, YWHAQ, PHF14, LPIN3, SRRM2, RABGGTB, PYGO2, HDAC7, SMARCC2, PPHLN1, ZBTB1, SACK1G, PPP1R18, GFPT1, CDS2, API5, PDCD5, SLC4A2, RPRD1B, PPP4R2, COPE, CHMP7, MLPH, INCENP, WBP4, INTS6, PBDC1, FKBP15, RPP38, AP3D1, INPPL1, METTL3, RRBP1, EIF4G1, GEMIN5, EPB41L3, TAGLN2, ENAH, PHRF1, LSM14A, MAP1B, SRSF2, ANKHD1, EIF6, CAMSAP3, ARHGAP5, TOMM20, VASP, SYAP1, TRA2A, UBE2J1, SERBP1, HSPD1, FAM193A, BMS1, PGM1, CFL1, UBXN7, SRSF7, ACACA, NELFA, ATF7IP, MACO1, R3HDM1, EXOC1, NACA, MARCKS, KLC1, UFL1, HSP90B1, DYNC1LI1, RBM15, CHLSN, INTS1, FBL, HTT, NUP210, HPS4, ZBTB21, H1-10, G3BP1, NF1, WDR44, ZNF318, BUD13, NIFK, XPC, LUZP1, CCNH, CDC25B, NHERF1, DNAJC9, PLCG1, PIP4K2B, GPI, TRPT1, VPS26B, DUT, SQSTM1, ZBBX, EDC3, PGRMC2, RIN2, DBR1, PRRC2A, TP53BP1, ZDHHC5, USP36, SLC4A4, LAD1, MTSS2, SPRED2, CLIP2, MTMR1, TTLL12, MATR3, LASP1, UBA1, SPEN, RIF1, ATP2B1, SRFBP1, U2AF2, GLCCI1, ARHGEF16, RREB1, DKC1, POLE4, SPG21, PDHA1, DDX21, STMN1, CCDC82, MTFR1, BCL9L, LARP1, STX4, PSIP1, PSMD11, ZNF768, BAIAP2L1, PARN, TGOLN2, ZRANB2, WTAP, PNPLA2, DDX52, EBAG9, PUM1, ARL6IP4, SRGAP2, GPKOW, SLC16A3, LUC7L3, RHBDF2, HERC4, SH2D3A, CAPZA1, PGK1, DPF2, CCNL1, NAF1, DCAF6, HMGN1, CLASP1, TMEM87A, EEF1D, CHMP2B, SUDS3, EHBP1L1, BRAF, LPAR1, RRAS2, DDX5, CDC20, CLK4, ARID1A, OSBP, COPA, AJUBA, DDX10, ACLY, TPD52, FOXO3, ALDOA, SURF6, STRN, BET1L, ABL2, DDX24, NCOR1, TRIM28, RPS3A, GPBP1L1, MAP2K2, NOB1, SLC39A7, NPM1, N4BP1, NCOA7, MLF2, EDC4, DSN1, FASN, SUFU, MACF1, CDCA3, WDR4, DAP, MAP3K2, KIF13A, RPL22L1, PDS5A, SRSF10, BACE2, RAB13, LEMD2, PAXX, RAB11FIP5, ZNF638, HLCS, DBN1, SEPTIN9, MARCKSL1, KIF23, RIOK2, FNBP1, NRDC, MYH10, PPFIBP2, MTCL1, ZFR, SCARB1, DDX54, SLC7A6OS, SCAF11, DDX20, PRCC, TBC1D1, MFF, KLC2, CHAMP1, CD2BP2, SMARCA5, BEGAIN, CLK3, ERF, CDC26, BANF1, WDHD1, KPNA5, FANCI, SMARCA2, BAZ1A, PGAM1, PALM2AKAP2, TCOF1, GRB10, BABAM1, WAC, RPS27, GPHN, ESF1, HSPB1, MMACHC, DNAJC5, SBNO1, POLR1G, ABCF1, EFHD2, CALD1, TRIM24, HNRNPK, LRRFIP1, TERF1, NCAPH, DNAJC1, GOLPH3, DDB2, SPTBN1, NEK9, NRBP1, EML3, MAX, TTN, CAV1, RALGAPA1, SHROOM3, KPNA2, PROSER2, LMNB1, RNF31, TOMM70, DDX17, LIMA1, CHM, CD44, CBX1, RPL14, FNDC3B, ANK3, LRWD1, TERF2IP, EIF3H, NOL3, KLC3, PSMA3, YAP1, TBC1D15, NEDD1, PPP1R12C, CARMIL1, STIP1, RPL19, ARMCX3, SERINC1, CD2AP, TMC8, UBE2O, MZT2B, GRAMD1A, RPL30, CAMSAP1, ARNT, GNL1, DNAJC2, CPNE3, GLYR1, LYAR, HMOX1, RPS6KB1, SFXN4, H1-4, SLF2, GTF2F1, CUX1, TRAFD1, TMEM230, NELFE, COG4, ZKSCAN1, RBM15B, GGA3, MYH9, CAMSAP2, RPTOR, SNRNP200, MAP4K5, LPP, SLC1A5, SPTAN1, DNPH1, PCNP, PCM1, KIAA1671, TAF6, BCL3, CALU, KIDINS220, HFM1, IRS1, TMEM109, KIF3A, LUC7L, RETREG2, MYO5A, RPS3, MAST2, EIF4G2, ANKRD36C, CNOT12, SMIM1, OPTN, S100A13, RERE, SF3B2, STUB1, CHD3, LRATD2, THOC1, NOP2, RBM10, ANLN, NHSL3, CTTNBP2NL, CPSF7, ZNF740, ZMYND8, SLC26A6, TRIM25, DCAF5, PLLP, DFFA, TCEA1, RABGAP1, MAGED2, RNH1, URI1, MIA3, USP5, TMX2, MISP, RBM14, SGPP1, ESS2, BOD1L1, KLC4, RSRC2, RNF25, PPP1R7, LSR, PRPF38B, NT5C2, CASK, BAG3, PPM1G, MCM4, BAZ1B, NIPBL, PTPN3, MACIR, STRN3, RICTOR, GLI4, NCOA5, AKAP17A, TCEAL3, RCHY1, ALG3, ANKRD50, RBM23, ATRX, UBAP2L, NOPCHAP1, MAPK1IP1L, TBC1D2B, ITGA3, CSRP1, HMGA1, WDR75, MAP1A, USP34, SCLY, DTD1, SDAD1, RIN1, CCDC86, SYNRG, TMEM214, BCLAF1, MTFR1L, MFAP1, USP24, NUCLEOLIN, TOMM34, TOR1AIP1, SETD2, RBM6, MCRS1, MBP, EIF4B, CTPS1, CCNYL1, UTRN, PALLD, IFT38, SPAG9, GTF3C1, IQGAP1, HNRNPC, FNBP4, CDC37, H1-3, ARHGEF5, POP1, MPZL1, SZRD1, UIMC1, DDX55, SIRT1, RBM8A, FEZ2, EEF2K, HDGF, LAMP2, KPNA4, ZZEF1, RBM12B, MCOLN1, ZNRF2, RPS6, NFIX, TALDO1, PDIA6, PHF2, SRRT, RCOR1, LAMC2, YTHDC2, PKP3, EIF2A, HEXIM2, FMNL2, COIL, VAMP4, MYH14, CLN3, NUP153, ANTXR1, MB21D2, MCMBP, DHX57, THOC2, RNF113A, ARVCF, NAGK, ITGA2, CRIP2, NOTCH2, CAP2, FAM81B, PDS5B, IWS1, PAK4, C2CD5, TCF12, ANKRD17, CCDC137, KIF2C, SCAMP2, PPIL4, VCL, GTF3C2, IGF2BP2, SLC38A1, TPBG

Column: pone.0224148.s007.xlsx-quantified-GeneNames
Genes (357): LMNA, STRN3, TPD52, LIMCH1, MAP4, NF1, BCLAF1, ARHGEF7, ALG3, THRAP3, NOLC1, NRBP1, FMNL2, HSPB1, NPM1, RPS27, RBBP6, SPTBN1, FKBP15, WDR44, CHD1L, SH2D4A, RNF213, ERCC6L, SIPA1L1, PPHLN1, SURF6, FUNDC2, PKN2, DSTN, AHCTF1, NUCKS1, EEF2, TRA2A, HTATSF1, ARHGEF2, ZMYND8, NAF1, HNRNPD, RNF25, NOTCH2, SYAP1, CARHSP1, WDR43, H1-4, WDR26, MPZL1, PRPF3, NSUN2, RSF1, FLNC, COPA, C1orf52, CUX1, CLNS1A, HDGF, ITGB4, SRRM1, HMGA1, TMX1, TCEA1, DCAF5, RNF20, NMD3, DDX51, NOP58, DHX57, TOP2A, HDLBP, PGRMC1, SRRT, TACC2, MAPK1IP1L, RPS3, ARHGAP5, CNOT12, DDB2, SRSF6, MCM2, AKAP11, SLC35B2, AP3D1, RRAS2, PPP1R12A, YTHDC1, ZRANB2, DYNC1LI1, TPD52L2, CANX, VAMP4, PUM1, FASN, G3BP1, RNPEP, PTMA, HSP90AA1, HDGFL2, ACLY, BASP1, MLF2, STMN1, TP53BP1, DHCR7, GFPT1, AKT1S1, PHACTR4, JPT1, AHNAK, TJP1, PRKAR1A, CHMP2B, WDR33, SYNPO, PA2G4, ANTXR1, PDS5A, PARN, MYO9B, SIRT1, MAX, ARVCF, MYH9, HUWE1, MKI67, NELFE, RBM12B, SART1, CDCA3, LMO7, PKP3, CTNNA1, CFL2, MTDH, NDRG1, SRSF11, MTOR, PRKRA, SNTB2, TRIM28, UFD1, TOP1, NUP88, PLEC, DDX54, TOR1AIP1, ARL6IP4, ZC3H15, TRAFD1, OCIAD1, DPM1, NOB1, SUMO1, EIF3J, LRRFIP1, LSR, DDX10, RBM34, EIF4G1, PRP4K, ZC3H18, KDM3B, ESYT1, RABGGTB, CHLSN, PNN, SCRIB, PPP6R3, LSM14A, TIMELESS, FREM1, IRF2BPL, USP8, GOLGA4, TMF1, ZFYVE19, NOP56, SRRM2, MAP1B, ZNF185, CCDC86, PAK2, ABCF1, USP24, PRRC2C, ASMTL, SCAMP3, NRDC, PSMD11, SNRNP70, RTKN, GBF1, TLE3, AP3B1, CARMIL1, BRD3, IRF2BP2, COIL, LIG1, RBM39, OXR1, CCNL1, ZC3H14, CFL1, DIDO1, RSL1D1, SLTM, KHSRP, STK10, AKAP17A, SEPTIN9, AKAP12, NCBP1, SSB, LIMA1, AHNAK2, ABCC4, ARHGEF26, PTPN12, EIF5B, CTR9, PAXX, DDX21, MYH10, CCNK, EEF1D, DPF2, MAP2K2, MARCKSL1, TRA2B, FIP1L1, RPL14, FHOD1, KTN1, NUP98, ANLN, KRR1, PDS5B, RIF1, DENR, ACIN1, SRSF10, PALLD, ZFR, PIEZO1, RFC1, FOXK2, RETREG2, BRAF, YY1, ZNF768, PRRC2B, TOE1, TERF1, CLN3, CERS2, PI4KB, SQSTM1, HMGN1, SLC38A1, SON, LYN, ZC3HAV1, ENSA, KRI1, RBM7, BCL2L13, ZKSCAN1, H1-10, NMT1, API5, KPNA2, TCEAL3, NUFIP2, TJP2, ATP2A2, H1-2, TMPO, PROSER2, HSPH1, PEA15, STK11IP, RSRC2, LEO1, VIRMA, PRKAR2A, TBC1D4, NIFK, NUCLEOLIN, SMC4, SGPP1, RBM10, H1-5, CCDC6, DKC1, PCM1, SLC9A1, SEC31A, MFF, FMNL1, SCAF1, FNBP4, GLYR1, FOXK1, HIRIP3, EXOSC9, ADAM17, CBX3, PUM2, BAZ1B, RRP1B, NAP1L4, EEF1B2, MYBBP1A, SORBS3, CTTNBP2NL, U2AF2, DDX24, ZNF740, CCNY, PPIG, SLIRP, ARHGAP29, APEH, CAMK2G, SEC22B, SMARCC1, DUT, HNRNPU, GAPVD1, SETD2, SKIC2, LUC7L, TCOF1, DHX16, CAD, TJAP1, POP1, EIF4B, CAV1, KPNA3, TCF3, ZYX, TOMM22, PDCD4, PKM, NUMA1, CTTN, TAGLN2, ZC3H13, SMARCA5, FLII, PSIP1, DAP, DBN1, GPI, MATR3, HNRNPA1

Column: pone.0224148.s009.xlsx-ANOVA_significant-GeneNames
Caption: (corresponding to 13 proteins) are varying significantly among the four cell lines (S3 and **S4**)  Subdatasets of interest in phosphoproteomic expression analyses.It contains the ANOVA-significant phosphosites, the phosphosites up- and downregulated in the three prostate cancer cell lines as compared to the benign PNT1A cell line, the phosphosites up- and downregulated in the castration-resistant (CR: DU145 and PC3) cell lines as compared to the castration-sensitive (CS: LNCaP) cell line, and the phosphosites identified only in the CR or CS contexts (CR_only, CS_only). It further contains the results of the KSEA analysis.(XLSX)  Click here for additional data file
Genes (13): SEPTIN9, DDX21, HNRNPA1, SIPA1L1, PDS5A, AHNAK, SCRIB, ZNF185, TAGLN2, LMO7, MYO9B, CNOT12, PRKRA

Column: pone.0224148.s009.xlsx-LNCaP_UP-GeneNames
Genes (102): NPM1, SKIC2, IRF2BPL, GBF1, USP24, SRRT, MARCKSL1, AKT1S1, TRIM28, HNRNPD, DKC1, LMO7, DDB2, ZC3HAV1, PDS5B, IRF2BP2, FOXK1, MAX, SSB, CCNY, CNOT12, ACLY, AHCTF1, PRP4K, PARN, DDX24, TRA2A, EEF1B2, FKBP15, RNPEP, NOP56, TRA2B, NOP58, PAK2, SNTB2, JPT1, THRAP3, SIPA1L1, ACIN1, CTR9, BRD3, HTATSF1, PCM1, FOXK2, LIMCH1, SEPTIN9, HSPH1, TLE3, LSM14A, ABCC4, NUCKS1, PPIG, PTMA, ZKSCAN1, HUWE1, KTN1, U2AF2, ZFYVE19, BCLAF1, ZNF768, BAZ1B, CHLSN, MAP1B, DDX10, SRRM2, PKP3, AKAP17A, ZNF185, ABCF1, YTHDC1, MAP4, HIRIP3, H1-10, NUFIP2, SRRM1, TAGLN2, NUMA1, LSR, SCAF1, NAF1, LIG1, VAMP4, POP1, CARHSP1, DAP, DSTN, FIP1L1, HDGF, ARHGEF26, DIDO1, HSP90AA1, CTNNA1, DPM1, PAXX, CFL1, PIEZO1, RSRC2, EIF4G1, TJP1, RBM10, ARVCF, TRAFD1

Column: pone.0224148.s009.xlsx-LNCaP_DOWN-GeneNames
Genes (72): ANLN, ACIN1, NOLC1, MAP4, AHNAK, USP8, RRAS2, NCBP1, CANX, FMNL1, NMT1, PALLD, NRBP1, FLNC, TP53BP1, EIF3J, ARHGAP5, CHD1L, PLEC, NELFE, ARHGEF2, TJAP1, SQSTM1, AKAP11, STRN3, DHX57, ANTXR1, LMNA, SCAMP3, MYH9, MFF, CTTN, CTTNBP2NL, SART1, ZYX, TMX1, DUT, TOP1, TJP2, HNRNPA1, PDS5A, MKI67, GOLGA4, TOMM22, PTPN12, NRDC, NF1, FMNL2, SLC38A1, WDR26, ASMTL, ARHGAP29, SORBS3, SRRM1, LIMA1, TOP2A, CCDC6, ZFR, STMN1, WDR44, UFD1, DYNC1LI1, TBC1D4, GAPVD1, DHCR7, PPHLN1, EIF4G1, FREM1, CAV1, AP3B1, KPNA3, KPNA2

Column: pone.0224148.s009.xlsx-DU145_UP-GeneNames
Genes (5): RBM34, FMNL1, DDX10, WDR26, PCM1

Column: pone.0224148.s009.xlsx-PC3_UP-GeneNames
Genes (58): SCRIB, ESYT1, SYAP1, FUNDC2, YTHDC1, TRAFD1, RNF213, CHLSN, TJAP1, ZFYVE19, PLEC, ZNF185, DDX10, SEPTIN9, AKAP12, RNF25, PRKAR1A, PSMD11, PTMA, EIF4G1, VAMP4, HSPH1, CNOT12, PI4KB, NUCKS1, ARHGAP29, SLC38A1, MARCKSL1, SGPP1, CCNY, TAGLN2, KTN1, PNN, MAP4, HUWE1, DCAF5, LMO7, SKIC2, AHNAK, MYO9B, PKP3, SIPA1L1, STK10, CHMP2B, TJP1, DAP, PKN2, SEC31A, DSTN, TPD52L2, PRKRA, SEC22B, AKT1S1, MAX, CAMK2G, NAP1L4, ZC3HAV1, ZYX

Column: pone.0224148.s009.xlsx-PC3_DOWN-GeneNames
Genes (31): API5, SRRM2, LRRFIP1, NAP1L4, EIF5B, KPNA3, TP53BP1, RBBP6, TOP2A, TCOF1, HNRNPU, DDX21, HDGF, DUT, SRRM1, CCDC6, EIF4G1, STMN1, RBM39, HNRNPD, CTTN, SQSTM1, ZRANB2, WDR43, NCBP1, HNRNPA1, H1-5, NOLC1, RSL1D1, CLNS1A, SLIRP

Column: pone.0224148.s009.xlsx-CR_UP_VS_CS-GeneNames
Genes (29): NRDC, PTPN12, SQSTM1, LIMA1, LMNA, ANLN, AHNAK, DHCR7, FLNC, STMN1, NRBP1, TJAP1, PKN2, AHNAK2, NF1, NCBP1, ESYT1, DDX10, ZNF185, SORBS3, NMT1, PLEC, TMX1, CTTNBP2NL, ARHGAP29, AKAP11, ZYX, CCDC6, FMNL2

Column: pone.0224148.s009.xlsx-CR_DOWN_VS_CS-GeneNames
Genes (24): ZRANB2, GBF1, NOP56, NPM1, HNRNPD, RBBP6, NAP1L4, NAF1, LSM14A, DDX24, KRR1, PAXX, DKC1, SRRM2, TCOF1, API5, SRRM1, DDB2, CTR9, SSB, TJP1, BCLAF1, CLNS1A, SMARCC1

Column: pone.0224148.s009.xlsx-CR_or_CS_only-GeneNames
Genes (98): FAM53C, TRIM25, PURB, FOXA1, TRIM28, GBF1, LSR, ZNF185, LRWD1, PKP3, HIRIP3, COBLL1, CHAMP1, UBR5, LAD1, GRAMD2B, RSRC2, C17orf75, SDE2, FLNA, NOPCHAP1, NHSL3, PRKCD, FANCI, MCMBP, NSUN2, AAK1, TJP1, SPEN, STMN1, SHROOM3, EFS, GPSM1, NKTR, IGF2BP2, PNPLA2, RANBP3, DFFA, RANBP1, RAB6A, SKIC2, OSBPL3, DKC1, MTX3, ABLIM1, ESF1, TOP2A, SRRM1, LARP1, SLC4A4, MACIR, STIM1, FNBP1L, MCOLN1, TTC4, ZNF652, NOP2, RBM15B, PCYT1A, GATAD2A, MAP1B, CEP170B, KIF1A, GTF2F1, LSM14A, CHTF18, KIF3A, BAZ1B, LAS1L, SYNJ1, PLLP, ARGLU1, SACK1H, SCAF11, TOP2B, CNOT12, SH3BP5L, BAG3, LMNA, TANC1, RACGAP1, CANX, CDC37, RELCH, AJUBA, SRSF2, CCDC86, PRP4K, PODXL2, WAPL, LYSMD2, ARHGEF5, NAP1L4, GRB10, H1-5, NFIX, TMPO, TAOK1

Column: pone.0224148.s009.xlsx-KSEA_CR_VS_CS-Kinase_Gene
Genes (39): CSNK2A1, TESK1, TTK, CDK4, CDK1, PRKACA, CDK14, PRKAA1, PRKCA, CHEK1, RPS6KB2, RPS6KA1, AKT2, LIMK1, PRKCD, ATR, LIMK2, MTOR, MAPK3, PRKCB, GSK3B, AURKB, DYRK3, CDK16, PAK1, UHMK1, MAPK13, CDK2, MAPK1, AKT1, PRKAA2, MAPKAPK2, CDK5, PRKG1, RPS6KB1, PRKCZ, CAMK2D, CAMK2A, PRKD1

Column: pone.0224148.s009.xlsx-KSEA_CR_VS_CS-Substrate_Gene
Genes (6): LMNA, H1-4, SQSTM1, STMN1, CTTN, AHNAK
